Paper: PMC10943581 (part 3 of 4)
Gene lists read by software from the paper's tables and supplementary files (Rummagene). Names were converted to human gene symbols, whatever the organism studied; row order is not kept.

Column: mmc5.xlsx-Table_S4-Unnamed_3; mmc6.xlsx-Table_S5-Unnamed_3
Genes (759): TXNDC15 MMP8 CNST CLEC7A CD6 FLT3LG F3 KYAT1 PARP1 TNFSF13B NT5C3A CCL13 KITLG PDGFRA PGLYRP1 PDCD1 YES1 BMP6 CCL17 PARK7 TACC3 DFFA REG3A CDHR2 GZMB NPDC1 PTPN1 LACTB2 RTBDN PSME2 NRP2 SIRPB1 SCARA5 HAGH BSG MAD1L1 KLK11 TGFBI TNFRSF9 TARBP2 PRKAR1A MIF TYMP CXCL8 TNFRSF1A RNASE3 MFAP5 PVR SETMAR TNFRSF14 TXNRD1 LYN F2R GPA33 GFER CHRDL1 SCG2 NCAN EGF ITGA6 ERBB3 MAP4K5 PNLIPRP2 RSPO3 CCL4 GPC1 CCN1 KEL RETN LRRN1 GP1BA PSRC1 ERP44 PIK3AP1 GOLM2 CDH5 MDK MATN2 CXCL5 PLXNA4 ITGA5 SLAMF7 PBLD TIE1 BTN3A2 SPP1 SPINK4 PPP1R12A CHI3L1 MZT1 MGLL BTN2A1 KYNU DNPH1 SFRP1 SNAP29 CREG1 EREG MESD GRK5 LTBP2 PON3 ULBP2 PPME1 EPHB4 GSTA1 PIK3IP1 TGM2 CST3 GZMH DSG4 CCN2 PRCP GUCA2A CCL18 CC2D1A SPON1 GGT5 OXT MITD1 CORO1A CPB1 RBKS GP2 SFTPA2 MERTK RARRES2 PRTFDC1 SPINT2 LILRB1 PTPRM PILRA VEGFC PDLIM7 ENG FKBP4 PRTN3 FGF21 BACH1 RABGAP1L LHPP VCAM1 FOLR2 NUDT5 METAP1D PFKFB2 SCARF1 HNRNPK FXYD5 SNAP23 TNFRSF12A CLEC14A TNFSF11 TNFRSF10A TEK ITGB1 CRTAM CEP43 SH2B3 PPP3R1 THBD MPHOSPH8 FOLR3 CNPY4 PECAM1 SERPINB9 OSM CTSZ TJAP1 CLEC4G FAP DOK2 TST IRAK1 PDCD5 PTPRS LILRB4 STX4 TNFRSF13C DPP10 PLPBP TMSB10 SSC4D HAVCR1 EGFR CPXM1 GP6 FIS1 CXCL13 TPMT IGFBP6 IMPA1 SORD SERPINB6 TNFRSF1B MYO9B RAB37 NMNAT1 TMPRSS5 THY1 PRDX3 SLC27A4 DSC2 RET GAL PCSK9 RGMB HYOU1 SMAD1 MME FXN PODXL2 JAM2 CSF1 MEGF9 IL6 FCER2 CCL27 CCS CD2AP PLA2G1B DNAJB1 LBP KLB LTBR CD59 SCARB2 CXCL11 CCT5 NID2 DECR1 ROR1 CHMP1A RELT NID1 CST6 PVALB PTS BANK1 MSRA CD207 CAPG SEZ6L NOTCH1 FAM3C SERPINB1 PRSS27 TNFSF10 LGMN CD84 SEPTIN9 SIRT2 MPI CNTN1 IGSF3 IL15 EDAR EZR KRT18 MARCO RNF41 HGF NTRK2 WASF1 GPR37 EPHB6 RBP5 STIP1 ADH4 WARS1 FADD UMOD FABP9 UBAC1 GGT1 NT5E CPM THBS2 TGFBR2 TIMD4 LAG3 ICAM1 IPCEF1 MCAM PCDH1 IGSF8 SMPD1 IDUA VSIR IFNGR1 PRKAB1 CIAPIN1 PILRB FOXO3 TNFSF12 LGALS4 METAP2 CTRC RASSF2 SOST KLK8 CD40 SPARC NCAM1 CA1 ITGAV GLRX TNFRSF4 COL18A1 FETUB OLR1 GZMA NUB1 VWC2 CD164 ENTPD5 PDCD1LG2 SKAP2 TIMP1 LY9 SUMF2 SDC1 LEP SRPK2 REG1B RAB6A CEACAM1 PTPN6 SMARCA2 NUDC ITGB5 ENO2 S100P LILRA2 STAT5B CCL23 PODXL CD40LG SNX9 FABP2 DPP6 SERPINB8 TXNDC5 COL6A3 CD58 PRKRA PPCDC F9 MED18 COMP PCDH17 GPKOW FUT8 TGFB1 CD300LF PTPRN2 HBEGF FSTL3 SIAE LGALS8 MPIG6B TFF2 SUSD1 EIF4EBP1 SSC5D NECTIN2 LSP1 IKBKG BID PRDX6 GLB1 PDGFB C19orf12 GFRA1 SELE HSPG2 CRACR2A NUDT2 VNN2 TNFRSF11B TNFRSF11A CD93 CNTNAP2 TIA1 RHOC CBLIF PRSS8 IL16 PLA2G10 OMD FGF19 SERPINE1 TAFA5 FCRL2 WWP2 SELP GAS6 HSPB1 TFF3 MSLN CLEC6A SFTPD CDKN2D PLXNB2 ICAM4 SOD2 CA3 BIN2 FCRL1 PTPRF USP8 PSMG3 GRPEL1 MOG VPS53 FOXO1 CRIM1 ITGB1BP2 IL36R FKBP1B RILP EIF4G1 VWA1 CD63 SDC4 RNASET2 RWDD1 CA2 SULT2A1 TREM2 LGALS9 IL7R ADGRE5 VASN FCGR2B BCR TNFRSF8 SESTD1 ANXA3 APP IL19 TNC TIMP3 CXCL16 GLOD4 LCN2 CLMP INHBC TGFBR3 NELL1 MPO LEPR SEMA7A NCK2 DPP4 STK11 TNFSF14 IGFBP7 THPO APRT P4HB TRIM5 PROC PM20D1 TREML2 COL4A1 DBI NPTXR NBL1 CDKN1A MANSC1 TNFRSF21 SUSD2 IRAG2 LAT2 PGF CTRB1 NRCAM LAMA4 LBR CXCL3 KIRREL2 INPP1 CLEC1B S100A11 GUSB NECTIN4 SPON2 CASP10 QDPR RABEPK THBS4 PTGDS PADI4 ENPP2 NUCB2 FKBP5 WFDC12 AXIN1 ELOA STC1 B4GAT1 CCL28 NFATC1 CRKL B4GALT1 MYOC EPO STX8 RBP2 FHIT STK4 IGF2R PLAUR PKLR LTA VWF DKK1 HTRA2 RIGI TNFRSF13B ERBIN CCL7 PPP1R2 NELL2 CKAP4 TBC1D23 SEMA4D ITGB6 MCFD2 DBNL DNER PLXNB3 SPINK5 SMOC2 FURIN IL10RB MET CTSV CA5A RSPO1 HARS1 PSIP1 IGFBP2 CD69 BLVRB FYB1 PLA2G4A CDH1 ROBO1 DARS1 PMVK KLK1 STAMBP VASH1 SEMA3F PSME1 CD99L2 ASGR1 SIGLEC7 NOS3 TCL1A PDGFA CD163 COMT ST6GAL1 GFRA3 CXCL10 TYRO3 PI3 VTA1 TGFA SPRY2 SPINK1 ESAM TDRKH MMP9 TNFRSF19 HBQ1 CD99 UXS1 TBC1D17 MAVS LRRC25 SHMT1 SCARF2 IL4R DNMBP LAMP3 TBCB CRADD SNCG MGMT LILRA5 CXADR PEAR1 DNAJA2 SRP14 KIFBP GYS1 SAMD9L SCLY DAPP1 IL18BP CRELD2 EFNA4 S100A4 ROBO2 LY96 IRAK4 LY6D CDH17 HAVCR2 IL1RN TFPI2 TRIAP1 ING1 TRAF2 LAMP2 KIR2DL3 MMP3 TFPI TPP1 GRAP2 REG4 NAAA LAT LRP11 YTHDF3 PROK1 HSPA1A TMPRSS15 KLRB1 DSG2 CD300LG DIABLO NSFL1C TNFRSF10C F7 CLIP2 TBCC SEZ6L2 CALCOCO1 MSR1 PRDX5 HEXIM1 AKT3 NTRK3 ICAM2 IL1R2 NADK NCS1 CD200 STK24 CXCL6 EFEMP1 NPY SCG3 DCTN1 TBL1X INPPL1 RGMA ANXA4 ITGB2 PXN ZBTB16 KLK6 NOTCH3 SCAMP3 SMOC1 RRM2B TANK NOS1 DAG1 EPHA1 GMPR TNFSF13 PLIN3 KLRD1 THOP1 PEBP1 PPP1R9B CCL22 SOD1 OGN TBC1D5 PLTP LIFR DLL1 SORT1 SRC ENPP7 RAD23B EIF4B F11R ITGB7 PLA2G15 VEGFA FCRL5 CA13 NCAM2 GALNT3 CEACAM8 TFRC GOPC MVK CCL5 SUGT1 CXCL9 MAX CD79B MEGF10 SULT1A1 DCXR CEP85 SMPDL3A S100A12 ICA1 TXLNA DPY30 HCLS1 DCBLD2 HPCAL1 CASP3 PPIB COLEC12 KDR TNFRSF10B MZB1 NCF2 FABP5 USO1 LAYN HNMT CHAC2 REG1A MAP2K6 DPP7 MAP3K5 CPA1 LAIR1 FCRL6 SCRN1 NCR1 HMBS SIGLEC1 POLR2F MANF PRSS2 DAB2 PSMD9 CASP8 SPINT1 CNTN4 CCL2 FUS CCL8 ICAM3 VPS37A

Column: mmc5.xlsx-Table_S4-Unnamed_8
Genes (632): GAREM1 GFRA1 LRRC25 TNFRSF10B PSRC1 GCKR KLK10 TBC1D17 HLA-DRB5 ERGIC2 SUSD2 PTPRN2 CD84 CLEC4G BRD3 PNLIPRP2 CD38 PLXDC2 TFR2 ACOXL BCL11A LY9 GRAP2 HYOU1 CCL17 CIITA CNDP1 FLT3 PDCD5 SHMT1 FOLR3 SNX17 ARSA BCO2 CCDC97 CDC123 EFEMP1 DSG4 DSE CAPG OCIAD1 PLA2G4A SAMD9L PRSS1 FOXO1 PGA3 VDAC3 CDKN1A COMT CRELD2 KLRC2 SPINK5 PADI4 CELA3B CD300LF LEPR TNFSF12-TNFSF13 ATXN10 SIAE ITGAE CD274 VWC2 MMP3 ENPP2 ITGB5 TXNL4B TNFSF8 ELL MEP1B CHCHD4 PROC REEP3 CXCL6 FABP5 NCF4 LIN54 KSR2 CST3 WDCP CEP43 SPINT1 CPA1 AMPD3 SCLY BET1L TFF1 SDC4 AHCY MSR1 NBL1 F2R LIFR CDK6 DHX38 TNFRSF19 SPARC CELSR2 MS4A7 SSC4D CLEC6A AZU1 EBAG9 IGF2R CD163L1 FURIN MEF2C VSTM1 SORT1 SLC39A8 AGRN JMJD1C SFTPA2 TNFRSF11B MGAT5 ZBTB16 ATAD3B MYOC SIRT2 ALDH1A1 ENG WWP2 MRC1 COQ9 MAVS PROCR TREM2 FCGR2A ENO1 TNFRSF4 FUT6 SMPD1 COLEC12 SPINK4 KAZALD1 DPP7 BCAM TECR LAMA5 MFAP5 BTN1A1 ST3GAL4 TCL1B BTN3A2 RETN GKN2 RHOBTB3 STAG3 AOC3 NID2 CA3 PM20D1 ABO PSMG4 EREG PICK1 SCAMP3 SELP GNPTAB TTLL12 PDCD1 RBP5 CXCL10 HPCAL1 HLA-DQB1 PIGC HLA-DRB1 ENPP7 TAOK3 P2RY2 INHBC RNPEPL1 MAG NCAM2 TGM2 ZFPM1 ADGRE5 GCNT2 NECTIN4 TNFRSF13B CTSB EXOC3L4 SIRPB1 CD300LG SFRP1 ZNF675 GLRX2 ITFG1 LBP PI3 HEXIM1 DDX39B WNT2B EFNA1 NAAA ZFPM2 DEFA3 MIA ITGA6 PGLYRP1 CCL13 PMVK APBB1IP XPO5 ADAMTS8 SYN3 LILRA2 IL6R METAP1D SOD2 TCHH ITIH3 TJP2 CST6 FCRL6 DECR1 GFI1B SDC3 ST8SIA2 ESAM MSH5 ZDHHC14 COMP CRADD PPCDC PRDX5 PLAUR HAGH PSCA CLEC4E TDRKH PTBP1 MAP4K5 SERPINE1 TFPI CGREF1 HAVCR2 FCRL1 IL10RB SUFU HABP2 NECTIN2 BCAN CLEC1B CHMP1A FHIT KYAT1 MICB IKZF1 TMPRSS5 PLCL2 SOAT2 SERPINE2 CASP8 TNFRSF1B RUNX1 B4GALT1 FPR3 GZMB PARD3B CD300C NRBF2 PEAR1 STK4 DNPH1 TNFRSF21 HNRNPM ATXN2 CCL5 EBI3 MGLL RARRES2 MAMSTR ACKR2 XPO7 TENT5A ASGR1 TNFSF14 NFE2 ART3 SERPINB6 SREBF2 ANXA3 CRTAM FLT4 VPS11 KYNU CDH23 LSP1 CPPED1 GLO1 APOH SBNO2 SCO2 CCL14 COX5B FXYD5 CPXM1 PODXL2 KLRD1 CLDN15 NHLRC1 PIK3AP1 DPP6 CD40 PCSK6 LY6D KLKB1 RGMA TNFRSF14 ITGA4 TSPAN32 HLA-DQA1 CTSC LPP LOC102724971 NUDT2 STAB1 CLPSL1 SPDYC ARHGEF3 ARG1 LAG3 MCCC1 PUS7L UMOD CXCL1 S100A9 NCF2 PARP11 CST7 TBCC TRPS1 NSFL1C CLEC1A THBD CHGB ORM1 TXNDC5 GSDMA WFDC12 CCL18 HRG KLRG1 ZNF69 AXIN1 C19orf33 PRKAR1B CX3CL1 MCAM CA5A CBL HAVCR1 ASB3 MMP9 LRRC23 TNFRSF1A FCRL5 GALT FADD MRPL30 GRK5 HBS1L CDC37L1 LTBR PGAM2 GCSAML THAP3 KLK6 TNFRSF9 RUNX3 CA1 GSTA1 APP CTRB1 IL19 CNTN5 SUMF2 DNAJC8 TFF2 ENTPD7 PDGFRA HLA-B ARL8A RELT TYRO3 SCARB2 PCMT1 PRPSAP1 LAYN PILRA S100A3 TP53BP1 LILRB4 TYK2 CUX1 CKAP4 HGFAC TIE1 SMPDL3A TFF3 HLA-DRA MRPL28 KDELR2 PRTFDC1 PXN IFNGR1 NTN5 RUNDC1 SLFN12L PON3 F7 RBKS DENND6A FETUB MSLN AXL IQGAP2 APEX1 SLFN14 PLXNA4 CD276 MAD1L1 CDH3 TM6SF2 UBE2L3 OXT NUB1 ST6GAL1 PAFAH1B2 IPCEF1 MEGF9 CNTN2 RHOF ARSB PRIMPOL MGMT NUCB2 RIGI FCER2 TSPAN14 IL15RA SCARA5 ACTN3 SPON1 ADAM23 CCN3 ROR1 NLRP12 LUC7L TRIM5 TNFSF9 ELL2 NT5E FKBP5 PARK7 RREB1 ACAA1 MS4A6A PMM2 IL7R GMPR BACE2 PKD2L1 CEP20 KNG1 SPRY2 CASP10 LGMN QDPR ACKR1 CPS1 RP1 FCRL2 TRIM58 NRCAM BLMH ITGA11 TXNRD1 LHPP NFATC1 ITGAX NFASC TREML2 MEGF10 SIGLEC5 IL16 HNMT FABP1 ITIH4 ABCA6 M6PR DCXR SCG3 USP8 SERPINA1 SLAMF7 CD46 SH2B3 CTSD MADD GZMH GAS6 COPZ1 RAB2A TMPRSS6 IL2RA CD79B FUT2 ZNF521 ACVRL1 CPB1 ACY1 CDH17 FAP MMP8 ITGA2 GP6 CDCP1 CCL22 COL6A3 CD27 CD160 SRRM3 SLC26A1 CD300LD TMEM8B SERPINB8 CTRB2 DCUN1D4 BLVRB EIF4A3 RASSF2 MOG MMP28 NCAM1 CPM DARS1 PGAP6 CHI3L1 CD163 EPHB6 SORD IMPA1 ADAM22 TGFBR3 HLA-G IL4R HNF1A TBC1D23 IL1RN ADH4 PRTN3 ST3GAL1 PDCD1LG2 HDGFL2 COLEC10 VASN PDX1 FCER1G ADA2 HOOK2 CDH5 LAIR1 CXCL5 F12 GCDH SRGN ENOSF1 PFKFB2 RRM2B TNFRSF11A GPANK1 CA6 SMARCB1 SSC5D VTN CEBPE FUT9 ADAMTS4 GRK6 PINX1 ATP13A2 FCAR CFAP251 CD6 CLMP EGF EDAR ALCAM CC2D1A HLA-C MMRN2 CTRC DDO ASH1L LAMA4 TACC3 BIN2 RWDD1 SEZ6L TNFSF12 NELL1 SCARF1 POC1B DCPS ABCC6 ANG GOLGB1 AKR1B1 KLK8 LIPC USP7 SFTPD PRKAB1 DAPP1 GPA33 FGF21 MPO APOE ABHD14B DPP4 SUMF1 CREG1 CENPP TNFRSF13C HEATR1 CBFA2T3 RSPO1 BANK1 CLSTN2 ARHGAP25 NADK

Column: mmc5.xlsx-Table_S4-Unnamed_35
Genes (377): CA6 PIK3AP1 GSTA1 LGMN HBQ1 PAEP FCRL2 CCN2 BANK1 ACY1 CCN5 TNFRSF13C BTN2A1 DSG3 BCAM FKBP1B CHI3L1 PSMD9 CX3CL1 OSCAR LACTB2 PRTFDC1 CD69 RRM2B CSF1 AGRN EFNA1 PVALB ART3 DSC2 TCL1A DBI CST7 PLA2G4A TBCC MAP4K5 CDH6 S100A4 SPARC SERPINB1 FABP2 APEX1 DECR1 CDCP1 STK4 CXCL9 CD83 CST3 FCER2 CXCL11 IGFBP6 USP8 FABP5 ACVRL1 DNMBP SERPINE1 RARRES2 ARHGAP25 FOXO1 HAGH KAZALD1 VASH1 CPA1 NPDC1 FCRL5 THY1 PSRC1 HSPB1 KYAT1 SERPINB6 FXYD5 TNFRSF8 SCG3 CLEC4D PILRA QDPR CDH3 CPXM1 DCXR MMP9 KLK10 TNFSF12 CKAP4 CPM APBB1IP DARS1 CD2AP LY6D CASP8 MITD1 PILRB RELT MPO CEP85 PKLR MGLL FIS1 PARK7 CXCL10 IPCEF1 GMPR CA1 CCL3 SLAMF7 HCLS1 MIA CD38 EGF EBI3 EFEMP1 CREG1 CCL13 CNTNAP2 EBAG9 CPB1 ITIH3 SPRY2 FXN CD84 HPGDS CLIP2 ICAM3 NAAA S100A12 CXCL1 LAIR1 DKK1 CNTN2 KLRD1 CTRB1 CD5 SFTPA2 IQGAP2 ELOA APOM COMP B4GALT1 GAS6 ROR1 OSM CTRC ARSB PFKFB2 ATP5IF1 CLEC1B CNPY4 MAVS CEP20 DLL1 FLT4 NT5C3A NADK PPCDC ANG CASP3 KLK8 MSRA SIGLEC1 CD79B EPHA1 CD6 CD209 RETN PLXNA4 DAPP1 MMP8 HPCAL1 AKR1B1 CXCL5 CPPED1 SULT1A1 SNX9 CDSN IL1RN CD163 MCAM GSTA3 CRTAM CD160 CA3 IL16 CD27 TDRKH RGMA CTSD CGREF1 MLN CD55 ARSA DPP6 EGLN1 NFATC1 BLVRB PTPRN2 FADD HAVCR2 CCN3 DNAJB1 BLMH HSPA1A FABP1 MOG CNTN5 AOC3 SPINK1 CA2 RGMB CD274 LAMP3 CA5A FOLR3 DPP4 LGALS8 FHIT CC2D1A CST6 CD300E SIRT2 DPP7 ENG GFRA1 CALCOCO1 NUCB2 LRP11 CCL5 NUDT5 CELA3A CRACR2A ACAA1 CLEC14A PIK3IP1 FBP1 ADM RHOC LHPP DOK2 SDC4 PMVK ITGAM SNAP29 TACC3 CDKN1A IL2RA MEGF10 GLRX ADA2 AGXT NFASC HYOU1 CD40 CD276 IL19 ATXN10 SSC4D FCRL1 EPHB6 ABHD14B FCAR TNFRSF11A NUB1 FLT3 NCF2 GNLY ADGRE2 NECTIN2 LXN ADGRE5 CDH5 ADH4 CXCL6 F2R RWDD1 COMT CEP43 ARG1 ANXA3 ADAMTS8 CLPS KYNU TFF1 AXL PDCD1 MYOC ITGA11 TBC1D23 MAX CHMP1A SCARF1 CD46 SH2B3 IRAK4 CRADD LTBR CLSTN2 LAG3 CASP10 HNMT AXIN1 GP6 COLEC12 MPI SCARA5 ENO1 NSFL1C FCRL6 SCARF2 DKK3 AARSD1 AZU1 CNDP1 CCL18 ESAM SPINT2 CRELD2 AHCY CLEC1A LSP1 DBNL PDCD5 KLK6 ITGA6 CCL14 CD300C MSR1 BIN2 CHAC2 CTSC FUT8 CARHSP1 MMP1 LAYN ADAM22 SCAMP3 EREG SPINK5 GRAP2 GLO1 TIMP3 CIAPIN1 ADAM23 ANGPT1 CHGB CNTN1 SEZ6L ALCAM TNFRSF4 EDAR FKBP5 HMBS ASGR1 HEXIM1 ALPP NECTIN4 MAD1L1 CA13 TNFRSF1A MIF PCDH17 ALDH1A1 APP MANF IMPA1 RSPO1 DLK1 ENPP7 CCL17 NRCAM COL6A3 BCAN ENO2 SELP SORT1 CD300LG SAMD9L DNPH1 CD22 F7

Column: mmc5.xlsx-Table_S4-Unnamed_39
Genes (394): CCL5 PTPRN2 CPB1 PSRC1 CXCL5 DOK2 PM20D1 MCAM TIE1 SPON2 BIN2 OGN BTN3A2 SCG3 TAFA5 NAAA MAVS SIGLEC1 WASF1 PDGFRA IDUA CALCOCO1 IL7R FKBP1B VWC2 GZMH TNFRSF13B PFKFB2 CNTNAP2 CXCL6 MAD1L1 CA13 FKBP5 CLEC6A LGALS8 EPHA1 DBI HAGH CCL17 SERPINB8 NOS1 DPP7 NFATC1 ESAM ASGR1 HAVCR1 DPP4 RWDD1 TRIM5 VEGFA MANF MAX SPARC DKK1 SMPD1 TNFSF13 YES1 TBC1D23 CPM LBP CNPY4 NT5C3A LAIR1 FABP2 PEBP1 NT5E CKAP4 MPI FIS1 RETN QDPR CHAC2 SPINT1 HSPB1 TST PRDX3 BANK1 MYOC NELL1 LILRA2 SNX9 MSLN CTRC ZBTB16 GP6 CCL23 FCGR2B SPINT2 NECTIN4 EGF IL19 PRSS2 TNFRSF14 SERPINE1 DNMBP ANXA3 NUB1 NPY OSM THBD PIK3AP1 PIK3IP1 CST6 REG3A TREM2 THY1 MSRA RIGI CST3 CCL18 EFEMP1 TBCC AXIN1 LRRN1 STK4 CDHR2 NCF2 RASSF2 PDCD1LG2 TGFB1 NRCAM PARK7 SCARB2 SSC5D CSF1 MMP8 CD6 SERPINB6 RARRES2 SERPINB1 CA3 CREG1 CA2 LAYN VASN NCAM1 FCRL6 SIAE CD69 FCRL5 SUSD2 SCARF2 THBS4 USP8 IFNGR1 HCLS1 CD79B CCL27 F2R CD2AP MEGF9 TYRO3 CCL22 TNFRSF19 FCRL1 ROR1 BLVRB SUMF2 GZMB GLRX PLXNA4 RHOC LILRB4 PLAUR FURIN TNFRSF11B CNTN1 KYNU SPRY2 CPXM1 LAMP3 CLIP2 IMPA1 CRACR2A CDH17 EREG PRTFDC1 FXN CCN1 METAP1D TNFRSF1B GPR37 TFF3 FHIT DAPP1 LY6D SDC4 TFPI CCL7 GMPR GAS6 CASP3 INHBC GPA33 APP S100A4 SMOC2 LRP11 MIF SSC4D PRDX5 MGMT CXCL9 MMP3 FETUB SNCG CRTAM PDGFA TBC1D17 KLK1 PADI4 RBP5 NBL1 TMPRSS5 CDKN1A LTBR SIRT2 SCAMP3 PI3 HEXIM1 COMT HPCAL1 SAMD9L NID2 IGFBP6 TNFRSF21 S100A12 ICAM3 VASH1 VEGFC TGM2 PRKAB1 FADD SH2B3 GFRA1 TNFSF14 CPA1 ADGRE5 PARP1 EPHB6 SORT1 CLEC1B DSG4 NSFL1C FAP CRELD2 RNASE3 SELP NRP2 EDAR MOG CLEC14A PGLYRP1 SNAP29 TNFRSF9 TNFRSF10B LSP1 TFF2 WWP2 DNPH1 LHPP PROC TACC3 CCN2 KLK8 CA5A ITGB5 CC2D1A TNFRSF8 ENPP2 RET SCARA5 PEAR1 TREML2 RTBDN SHMT1 CHI3L1 NUDT2 LRRC25 SPP1 CDH5 DPP6 PLTP UMOD RBKS LEPR SMPDL3A GGT1 FUT8 ITGA6 HBQ1 MEGF10 KLRD1 PKLR TDRKH FOXO1 TNFRSF10A VWA1 MFAP5 SFRP1 SCLY SOD2 SPON1 CLEC4G MMP9 TXNRD1 SLAMF7 PVR CBLIF TNFRSF1A PRTN3 CD300LF KYAT1 MGLL TPMT HSPA1A IL16 TXNDC5 TYMP OXT NECTIN2 ADH4 CASP10 PON3 DECR1 LGMN WFDC12 PXN NADK LACTB2 CRADD LY9 TCL1A LAMA4 PTGDS CHMP1A CXCL11 MITD1 SPINK4 NCAM2 MSR1 FXYD5 ENPP7 SULT1A1 MAP4K5 IPCEF1 TGFBR3 CXCL10 IL4R ENO2 SIRPB1 CEP85 ULBP2 DBNL HNMT IL10RB CCL13 DARS1 IL1RN HAVCR2 PILRB RGMB PLA2G4A SEZ6L FCER2 ELOA HMBS SCARF1 PVALB PDCD5 TJAP1 PPCDC NMNAT1 SORD PCDH17 PMVK RRM2B GSTA1 CAPG TIMP3 PILRA RELT VSIR GRAP2 PNLIPRP2 IRAK4 SPINK5 SFTPD IL12B RBP2 LIFR PTS PSMD9 FOLR3

Column: mmc5.xlsx-Table_S4-Unnamed_40
Genes (393): BIN2 CD163 CLEC4E JMJD1C CD276 FCGR2A THAP3 ENPP7 MGAT5 CUX1 MS4A6A APP PON3 FPR3 ABO SPINK4 POC1B ACOXL TGM2 AXIN1 NT5C3A CPM TACC3 GZMH USP8 SPINK5 BLVRB CLEC6A NMNAT1 SPINT1 TNFRSF19 ZFPM1 ITGA11 SLFN12L AKR1B1 HPCAL1 BRD3 SAMD9L CRADD CXCL6 SBNO2 ENPP2 KLK8 DPP6 SDC4 SLAMF7 PRKAB1 EIF4A3 SERPINA1 CCL17 CDH3 VWC2 CD300LF ELL STAB1 TSPAN32 LIN54 SERPINB8 NFATC1 PGLYRP1 THY1 SDC3 PADI4 LIPC NCF2 EXOC3L4 ABHD14A-ACY1 CCL15 IQGAP2 SLC39A8 HABP2 CHI3L1 CYBRD1 TFR2 FUT6 FABP5 COX5B FUT9 CXCL10 ACKR1 AGRN CPB1 GFI1B KYNU OXT MAD1L1 CLSTN2 AXL TRPS1 PLIN4 TNFSF9 BCL11A LBP TTLL12 PNLIPRP2 GRK5 RGMA MAVS TECR CD38 ITFG1 ZFPM2 BACE2 IL15RA SERPINE1 FABP1 FOXO1 MSLN CDH17 ENG GCKR S100A3 ROR1 NRCAM FXYD5 MCCC1 TNFRSF10A TMPRSS6 PGA3 PRIMPOL TNFRSF13C SERPINE2 PM20D1 KNG1 PDCD1LG2 METAP1D COMP CNDP1 LAIR1 RUNX1 ACKR2 LIFR DEFA3 APOE KLK10 CNTN1 CLEC1A LILRB4 NFASC CX3CL1 KAZALD1 DSG4 GNLY CCL18 GCSAML NSFL1C CTSB CDH23 SIAE DCUN1D4 F2R APBB1IP TENT5A HLA-DQB1 TYRO3 IKZF1 CD163L1 SYN3 LRRC25 HAVCR2 CD274 CALCOCO1 DECR1 PVR LPP SIRT2 SPHK1 CKAP4 PMVK SSC5D MRC1 TMEM120B IL2RA EGF CLIP2 ST8SIA2 PDCD5 CHGB GP6 IL4R HRG PLXNA4 TNFRSF10B CA1 HLA-DQA1 CDC37L1 ZNF521 COPZ1 ITGB5 RASSF2 DDO GCNT2 PARP11 CRTAM MCAM VDAC3 GGT1 KLRD1 PDGFRA SRGN PLEC ITGA2 EFEMP1 HAGH PRTFDC1 B4GALT1 TNFSF8 RETN PSRC1 TREML2 PLA2G4A STK25 RNPEPL1 ST3GAL4 HGFAC FHIT HNRNPM CDKN1A ST3GAL1 COMT CEBPE CTRB1 ANXA3 MSR1 PIK3AP1 USP7 SERPINB6 DPP4 TNFRSF11A LAMA4 FCER2 BET1L CPXM1 ARL8A CIITA SFTPA2 SUMF1 HLA-DRB1 NTN5 SMPDL3A LGMN TFF1 ALCAM TFF3 TNFSF12-TNFSF13 SMPD1 FETUB HLA-B CD6 EPHB6 CCL22 RWDD1 BCAN TGFBR3 XPO5 LAG3 IL6R TNFRSF1A ZBTB16 PFKFB2 ASGR1 NUB1 IL16 CNTN2 SFTPD PRKAR1B CNTN5 GPR75-ASB3 FLT4 ELL2 PARD3B APEX1 SFRP1 NCAM1 PSMG4 MMP28 PLXDC2 TNFRSF21 EBAG9 CD69 CC2D1A GSDMA MEGF10 VSTM1 HNMT TNFRSF9 CDH5 MGMT ZDHHC14 HBS1L RRM2B M6PR TRIM5 GNPTAB PICK1 XPO7 CBFA2T3 GMPR AHCY MFAP5 RSPO1 GLO1 NELL1 FLT3 SUFU DAPP1 ARHGAP25 GRAP2 SPON1 CREG1 CA6 ABHD14B COLEC12 TNFRSF13B S100A9 DLL1 TRIM58 NUCB2 ENO1 PTPRN2 MEF2C SCARA5 NLRP12 COL6A3 CELSR2 HLA-DRB5 CD27 EPHA1 CDK6 LOC102724971 RBKS CTSC ABCA6 P2RY2 TBC1D22B TNFSF14 BANK1 COLEC10 FOLR3 DCXR LRRC23 PRDX5 TCL1B PCSK6 LTBR CCL13 SRRM3 TFF2 CPS1 PKD2L1 GFRA1 TNFRSF1B SPARC EDAR IPCEF1 RUNX3 TBCC ALDH1A1 ITGA4 ENOSF1 SEZ6L LAYN PLCL2 ESAM ST6GAL1 UMOD MAG TXNRD1 KLK6 HBM ADAM23 GAS6 ARHGEF3 FGF21 PUS7L ADGRE5 SOAT2 NECTIN2 RREB1 PTBP1 PROCR DSE CXCL1 NCF4 PLAUR IFNGR1 ENTPD7 CDC123 KLKB1 LSP1 RIGI GZMB DARS1

Column: mmc7.xlsx-Table_S6-Unnamed_26
Genes (740): AHSP HYOU1 FXYD5 TBC1D23 TRAF2 SCARA5 LPCAT2 CHMP1A NUDT5 FLI1 CXCL12 SF3B4 CXCL5 OLR1 AOC3 IRAG2 NOTCH3 IL19 CPPED1 KLK8 LTBR PRKRA CHRDL1 ANGPT1 NPDC1 RHOC TMSB10 GAS6 ENO1 CD27 NAAA EFNA4 CCL22 PLAUR CD300LG CPM FCRL1 VASH1 MET ICAM2 PFKFB2 CRIP2 CCL13 CDH1 NTRK2 LCN2 ERP44 ITGB5 PIK3AP1 PAG1 CD69 EBAG9 SCARF2 SFTPA2 CR2 SEMA4D CPA1 TGFBI FLRT2 CCDC80 GOPC CNDP1 CRADD CLIP2 EPO CASP10 OMD ERBB2 LTA ATG4A SRPK2 ADA2 GSTA1 CD22 ACY1 DKK1 PPP1R9B CTRB1 CEACAM8 CCT5 ARHGEF12 CA2 COMP FABP4 ITGB1BP2 CA9 ITGAV TINAGL1 AKR1B1 MZB1 FIS1 OSCAR BTN2A1 DPP7 IL16 ROBO1 PLPBP REG1A THY1 CCL17 INPP1 CA6 FOXO3 CTSF KLRD1 FOXO1 ARG1 GAL TNFRSF4 MAP2K6 AHCY ICAM1 METAP2 RGMA ELOA NFATC1 CNTNAP2 ART3 IL1R1 SCLY CCN5 HNRNPK EDAR FYB1 ACAA1 NECTIN2 KLRB1 CD93 DNMBP NADK GPKOW PCDH1 GP1BA PRDX3 CD1C PLA2G4A CD209 HSPG2 CCL15 TNFRSF14 COMT S100A11 PTPN6 IMPA1 APRT NID1 CA3 SAMD9L NELL2 AKT1S1 TNFRSF1A CASP3 BCAM ARHGAP25 CAPG CD83 MAD1L1 DSC2 EPS8L2 SULT1A1 GGH PPME1 PDCD1 CD5 TACC3 C1QTNF1 LTBP2 NFASC EGLN1 IRAK4 REG1B CCN1 CD302 LAT VEGFC STK11 CCL11 CD2AP IL1R2 GZMH DGKZ SERPINB1 AIFM1 EPHB4 STX4 ADGRG2 PSME2 SLC27A4 MIF FGFR2 HARS1 IGFBP4 CD38 SPRY2 FXN ANXA3 MANSC1 HBEGF CKAP4 SERPINB6 CDH5 DSG4 EGF TNC CD58 NOTCH1 HSPB1 ADGRE2 KDR ERBIN CDCP1 LHPP NT5C3A MARCO PAEP EFEMP1 LACTB2 SCAMP3 AMBP DFFA RWDD1 FKBP5 LRP11 NMNAT1 CDH2 F3 PKLR PTPRN2 CD55 CNPY4 ADH4 DCBLD2 SPINK1 CD59 MEGF10 TNFRSF13B RIGI RELT MAX BCAN FCRL5 KLK10 CDH17 RGMB IGFBP1 ITGA11 IKBKG TIA1 LEPR ALDH1A1 CTSZ PTPN1 LSP1 MPHOSPH8 HMBS PTPRF NCS1 FHIT CANT1 OSM DAG1 TNFRSF8 PDCD5 COX5B ATXN10 RILP STAMBP CDH6 CLEC4D PSRC1 FBP1 ASGR1 PARP1 MNDA PLXNB2 CD4 CPB1 APOM FABP5 FAM3C FSTL3 PPP1R2 NTRK3 PLXNA4 CCL2 CEP85 MATN2 GNLY GOLM2 CELA3A HAGH NSFL1C CD34 ARSA CD300C CBLN4 STAT5B CD274 FKBP1B S100A4 QPCT CST3 BMP6 DCTN1 CRTAM BLMH FLT4 ICA1 CCL18 LGALS4 SORT1 GLOD4 TNFRSF11B CHGB GALNT10 MED18 BCR TNF EFNA1 CTSC IDS HMOX2 LGALS8 S100A12 GRPEL1 SUGT1 USP8 SCARF1 IL6ST PDLIM7 GYS1 LAG3 MGLL DBI STIP1 HTRA2 IGFBP6 GFER EREG NCK2 ENPP7 LGALS9 AGRP DLK1 RSPO1 STK4 CXADR ADAM22 STK24 CCL5 SRC IL5RA CST7 RARRES2 TCL1A COLEC12 ITGAM TIMP3 ENPP2 MYOC GZMA IGF2R CD300E BPIFB1 FURIN ITGB1 MSR1 PCDH17 GLO1 CLC PRCP ITGA5 PILRB CST6 METAP1D PODXL2 LAYN BCL2L11 FLT1 CD48 GFRA3 CXCL3 BIRC2 CCN3 GP6 CEP43 ENG ESAM PLA2G15 PDGFA CASP8 DARS1 LBR DCXR PRTN3 SMPD1 PSMD9 TBCB CRKL FOLR3 TNFRSF11A HSD11B1 PIK3IP1 IL18BP DOK2 DPP4 MIA BAG6 P4HB F9 SEZ6L QDPR ADAM23 PPP1R12A BLVRB PRTFDC1 BIN2 DNAJA2 KYNU MB AK1 FGF2 ACOX1 CXCL6 FEN1 KAZALD1 MVK CXCL1 CLPP EGFR GRAP2 APBB1IP FCGR2A COL18A1 IL1RN KIRREL2 CSF1 MEPE CD99L2 LAIR1 ANXA11 CD276 CC2D1A HPGDS IPCEF1 FAP CPA2 FOLR2 FABP2 CCL3 BANK1 CLEC4G ITGA6 BACH1 CXCL16 ANG SCG2 TGFBR2 ACE2 ADAMTS8 EIF4B MAP4K5 DLL1 CD163 PDGFC CXCL11 L1CAM FKBP4 CD164 ROR1 FOLR1 ROBO2 COL1A1 PVALB DNPH1 HNMT CDH3 FCRL6 CNST CLSTN2 HAVCR2 MESD PMVK MSTN CLEC14A ANPEP STX8 PEBP1 SOST CALCOCO1 HCLS1 CPXM1 CCL28 TNFRSF13C PTPRM PPCDC CD40 CNTN1 SNAP29 PLIN3 FGF21 PEAR1 MAP3K5 NPY LXN CXCL10 LGALS1 SIRT2 CTRC DSG3 CD244 AXL KITLG DAPP1 IL2RA APEX1 SNX9 MSRA CTSO CNTN2 CEP20 CA5A KYAT1 DAB2 SCG3 GLB1 ENO2 CRIM1 SNAP23 MCAM AGXT CA13 SPARC CIAPIN1 CRHBP SELP F7 SDC4 CLEC1A MPO CREG1 MLN NCF2 GFRA2 FMNL1 APP NECTIN4 PARK7 ERBB4 FLT3 ADGRE5 SIAE MAVS CCL25 MMP8 SMAD1 PON2 CDKN1A DPP6 CDC37 HGF MANF CAMKK1 CHI3L1 CA1 FABP1 CCL14 SIGLEC1 HS6ST1 INPPL1 PLXNB3 LAT2 DRG2 EPHB6 C4BPB CDC27 SKAP2 ADM EPHA1 CASP2 NBN SUSD1 FCRL2 CERT1 PLA2G1B CD84 ALPP DIABLO CD74 CNTN5 COL6A3 EIF4G1 MPI TFF1 MOG CD40LG DKK3 FAM3B FCAR RRM2B PRKAR1A SSC4D ATOX1 CD160 CTSD MME REG4 KIFBP CTF1 EIF4EBP1 SERPINE1 CDKN2D TBC1D5 FCGR2B SH2B3 CD46 GMPR CETN2 PLIN1 ALCAM F2R CD109 ADAMTS15 IRAK1 ABL1 AGRN FUT8 IGSF8 HPCAL1 CD63 ANXA4 EPCAM CD200R1 CRELD2 TBCC C2 CLEC1B FGR GFRA1 MITD1 B4GALT1 GLRX LGMN MCFD2 FGF19 HSPB6 CGREF1 AXIN1 PLAU NUB1 HBQ1 ERBB3 ACVRL1 SPINK5 MMP9 IQGAP2 BAX CEBPB CA4 CD99 LY6D CXCL17 CRACR2A ARHGAP1 CORO1A LY96 RNF41 TNFSF12 CEACAM1 CDSN GUCA2A LAMA4 MEGF9 CD200 AMFR SLAMF7 FST BSG CARHSP1 CLPS DKK4 DCTN6 NUCB2 ITIH3 GZMB LYN ABHD14B DBNL MMP1 LAMP3 PAMR1 IFNGR1 HYAL1 ATP5IF1 NRCAM CD6 NBL1 ANGPTL3 SPINT2 FADD SPINT1 AARSD1 ARSB FCER2 BAIAP2 CX3CL1 ICOSLG GGT1 BST2 F11R LDLR TARBP2 CCN2 HEXIM1 DNAJB1 HSPA1A DDR1 DECR1 GPC1 AZU1 CLMP TDRKH JAM2 ICAM3 MPIG6B IL15 PILRA CHAC2 RETN CNTN3 PECAM1 CD79B CDHR2 AIF1 KLK6 KLK11 PDGFB CDON GSTA3 GP2

Column: mmc7.xlsx-Table_S6-Unnamed_27
Genes (755): RABGAP1L COMP PXN TDRKH CCL2 GFRA1 CCL5 SULT1A1 KLRD1 ITGA6 TRIM5 ITGA5 NTRK2 INHBC TNFRSF11B SERPINB6 VASN CASP3 LAMP2 PLAUR BANK1 SHMT1 CA3 PSRC1 ENTPD5 CD99L2 PIK3AP1 SCG2 F11R MSLN NT5C3A F9 F3 RET RELT KLK6 NCR1 PLXNB2 GP1BA KLK1 VASH1 ING1 SEZ6L2 TFF2 MATN2 CLMP SPINK1 EFNA4 FOLR2 LSP1 LHPP LBP CRELD2 SORD SMARCA2 CSF1 CD164 LAYN LY9 MAVS RGMA NRP2 FOLR3 LTBR SMPDL3A SCG3 THPO TPMT PECAM1 TEK CTRB1 CRTAM MED18 GALNT3 PODXL2 IKBKG SUMF2 GZMB DPP6 SCLY CTRC CD300LF B4GAT1 NOS3 TREM2 DCXR TBC1D23 SRP14 RNASE3 IL4R TANK DNAJB1 BLVRB TNFRSF11A MMP3 ESAM STX8 SUSD1 CEACAM8 PDCD1 MSR1 GPA33 CASP8 SELE S100A12 FADD SPINK4 GLRX NELL2 ICAM4 DOK2 PEBP1 SPON1 MGMT LTA NCF2 MYO9B TIMD4 FURIN CNTNAP2 HCLS1 PLA2G1B VWF NID2 FCRL1 VEGFC TNFSF14 ERBIN FCRL6 NCAM2 ITGAV OGN MAX GMPR TREML2 LAT TIMP1 GGT1 EGF ITGB2 LAMP3 PROC ENPP7 CXCL6 MEGF9 GUSB PLPBP DSG2 SIRT2 ADGRE5 FHIT PLTP RTBDN HARS1 FIS1 CALCOCO1 OMD OLR1 HGF RETN DAG1 MCFD2 CA2 SLAMF7 APRT FABP5 DSC2 TNFRSF19 CXCL5 HAGH TNFRSF10B FOXO3 NELL1 KEL HSPA1A SORT1 TGFA MAP3K5 KITLG DFFA PSME2 MESD SRC ZBTB16 CORO1A TNFSF13B NUDC DKK1 DAPP1 PRKRA FXYD5 PTPRS LIFR DPP7 TAFA5 TARBP2 MANF CD84 CEP43 CCL17 CCL27 CRACR2A WFDC12 PI3 BIN2 NBL1 MZT1 TNFRSF13C PDCD1LG2 NECTIN4 REG1B CAPG CLEC1B FCGR2B KDR FCER2 SPRY2 IMPA1 GOLM2 COMT TST ENG PRTFDC1 PVALB STC1 EPO GPC1 ST6GAL1 STX4 FOXO1 STK11 LRRN1 FAM3C FXN CEP85 ELOA PRSS2 SPARC LGMN CD79B PADI4 CD59 THBS4 PDGFB CD200 PODXL NUB1 VPS37A VWA1 VPS53 SDC4 TCL1A SOST LY6D CD40 TYRO3 CCN1 POLR2F CCS RRM2B NOTCH1 SPP1 NPY GZMA FCRL5 IL19 TBL1X HBQ1 EZR HEXIM1 FCRL2 PDCD5 CXCL3 FABP2 NID1 RAB37 LACTB2 PVR PPCDC REG1A CEACAM1 VWC2 SEMA4D IL15 PRCP GZMH VNN2 METAP1D KIFBP TGFB1 ITGB5 PILRB BACH1 MITD1 LCN2 PTPRF TFRC CC2D1A AKT3 SELP CA1 EGFR RNASET2 CCL7 IL1R2 SSC4D SNX9 BMP6 ROR1 LAMA4 SIGLEC7 FKBP1B NMNAT1 LAIR1 GRPEL1 PTS CRIM1 MPHOSPH8 IRAG2 CD99 CCL23 RAB6A CLEC7A TNFRSF14 CD163 EPHB6 MME TFF3 TGM2 MIF MZB1 GFER LGALS9 EIF4B TXNDC15 WARS1 KRT18 CRKL SMOC1 KYNU SEPTIN9 CPB1 KLK8 S100A11 B4GALT1 CA5A MAD1L1 RIGI TNFRSF9 GRK5 ENPP2 OXT IL10RB BSG FLT3LG GFRA3 FABP9 VEGFA TXNDC5 MMP8 MOG THY1 IRAK1 PPME1 PON3 TXNRD1 GUCA2A CTSZ COL18A1 EFEMP1 SEZ6L IPCEF1 SSC5D TBCB IL6 TBC1D17 PPP1R9B RBP5 IFNGR1 RGMB ITGB1 DSG4 ERBB3 PLA2G4A IL18BP CD93 HYOU1 SCARF2 NTRK3 RABEPK ANXA3 HTRA2 BID NT5E GRAP2 GPR37 PCSK9 DPY30 IL16 CRADD NECTIN2 DNPH1 RWDD1 PCDH1 SCRN1 SMAD1 NCAM1 CDH17 LILRA2 FGF19 PNLIPRP2 FGF21 IL7R TBC1D5 SKAP2 TRAF2 TRIAP1 LRRC25 FUT8 DPP10 DECR1 ASGR1 EPHA1 COL6A3 ICAM1 CLIP2 CXCL9 ICAM3 CLEC14A TNFRSF8 DCTN1 PDGFRA CCL4 RARRES2 SNAP23 SDC1 LEPR SERPINB8 USP8 TNFRSF12A CNTN4 EPHB4 PARP1 PDLIM7 FAP YTHDF3 CLEC4G LGALS8 TNFRSF1B TJAP1 ULBP2 PKLR ROBO2 MCAM PTPN1 DNER SERPINE1 CDKN1A LY96 APP IGSF3 CXCL8 STIP1 COLEC12 MDK CST6 CPA1 MEGF10 PSME1 MFAP5 FUS DBI NUDT5 VTA1 TFPI2 MET IGFBP7 BCR VSIR SESTD1 GP6 SNCG CCN2 DLL1 ENO2 GAL PIK3IP1 WWP2 TNC GGT5 SCARF1 SERPINB9 CIAPIN1 TFPI CD69 STK24 BTN2A1 MGLL NAAA SERPINB1 AXIN1 TGFBR2 PRDX6 NPTXR HNRNPK STAMBP CCL8 EDAR CNST SRPK2 UXS1 FSTL3 F2R PPP3R1 SOD2 LAG3 CXCL10 SFTPA2 UMOD RILP VCAM1 SEMA7A IDUA MERTK RSPO3 HMBS SULT2A1 CCL18 ITGB7 TIE1 NCS1 PPP1R2 PGF REG3A KYAT1 LGALS4 ICAM2 LEP CNTN1 HPCAL1 SIRPB1 EIF4EBP1 CNPY4 STK4 PRDX3 CCL13 MYOC PFKFB2 WASF1 TNFSF10 IGFBP6 PILRA TNFRSF10A KLB MVK TGFBR3 CHI3L1 ERP44 NUCB2 PTGDS PTPRM GAS6 TMSB10 DNMBP CTSV CXCL11 LBR RHOC IRAK4 SIAE SPON2 TNFRSF10C CPM TNFSF12 PLXNB3 ITGB1BP2 PPP1R12A PCDH17 PRSS8 PARK7 TPP1 GLOD4 SCAMP3 CDHR2 EIF4G1 LAT2 CKAP4 TGFBI TIA1 NOS1 COL4A1 RAD23B S100P FYB1 CD40LG IL1RN TNFSF11 METAP2 THOP1 MPI BTN3A2 CHMP1A CA13 NUDT2 CHAC2 PGLYRP1 INPP1 CREG1 PM20D1 CXCL16 LRP11 FKBP5 HSPG2 CD6 PSMG3 MMP9 CCL28 LYN RSPO1 SCARA5 CCL22 OSM SMPD1 PLXNA4 S100A4 HSPB1 NOTCH3 GLB1 SAMD9L REG4 LILRA5 DAB2 PTPN6 PROK1 CXCL13 PSMD9 KIRREL2 IL36R YES1 RNF41 MAP4K5 PEAR1 TNFRSF1A SFRP1 NPDC1 SCARB2 GOPC KIR2DL3 MARCO GPKOW GYS1 GP2 HNMT KLRB1 SNAP29 CPXM1 CHRDL1 STAT5B KLK11 PBLD PMVK FETUB JAM2 SETMAR RBP2 UBAC1 PRKAR1A QDPR USO1 CLEC6A NADK DIABLO CD207 PRTN3 TNFRSF13B DNAJA2 TMPRSS15 CST3 EREG ANXA4 PRDX5 SEMA3F LILRB1 MANSC1 HBEGF SMOC2 SFTPD SUGT1 ICA1 TYMP SPINT2 DARS1 PDGFA CD63 SPINT1 TNFSF13 NFATC1 INPPL1 PLA2G15 FKBP4 SH2B3 SLC27A4 ADH4 DCBLD2 CD2AP ROBO1 TNFRSF4 DPP4 NCK2 MPO TBCC ITGB6 CASP10 PRKAB1 CBLIF HAVCR2 C19orf12 TMPRSS5 PTPRN2 PPIB IGF2R NSFL1C NCAN CDH1 CDH5 CD58 IGSF8 NRCAM TACC3 MSRA DBNL RASSF2 PRSS27 SIGLEC1 IGFBP2 SOD1 LTBP2 P4HB THBD PLA2G10 SPINK5 GSTA1 PLIN3 RBKS HAVCR1 PSIP1 TNFRSF21 MPIG6B TIMP3 MAP2K6 CDKN2D SUSD2 LILRB4 TXLNA CXADR
